Gene lists read by software from the paper's tables and supplementary files (Rummagene). Names were converted to human gene symbols, whatever the organism studied; row order is not kept.

Genes (1019): AADAC AAK1 ABCA12 ABCB1 ABCF1 ABHD11 ABRACL ACTR2 ACTR3 ADAM15 ADAM23 ADAP1 ADGRF1 ADPRS ADSS2 AGPAT4 AGR2 AGRN AGTRAP AHI1 AIF1 AIMP1 AK2 AK4 AKAP12 AKAP9 AKR7A3 ALB ALG13 ALPG ANKRD36C ANP32E ANTXR2 ANXA10 ANXA4 ANXA5 AP2M1 AP3S1 ARF5 ARHGAP18 ARHGAP29 ARID1A ARID4B ARL13B ARL14 ARL4A ARL4C ARL5A ARLN ARMC10 ARPC1A ARPC1B ARPC2 ARPC4 ASAH1 ASB4 ATF3 ATG12 ATG3 ATOX1 ATP1A1 ATP1B1 ATP1B3 ATP5IF1 ATP5MC3 ATP5ME ATP5PB ATP6AP2 ATP6V0B ATP6V0E2 AURKAIP1 AUTS2 AXDND1 AZGP1 B3GNT5 B4GALT4 BAK1 BARD1 BAZ1B BCAP31 BCAS2 BDP1 BHLHE40 BOD1L1 BRCC3 BRI3 BRK1 BTG2 BTN3A2 BUD23 BZW1 C1orf21 C1orf56 C6orf141 C6orf15 CAB39 CACYBP CALM2 CAMK2D CAMK2N1 CAMTA1 CANX CAP1 CAPN2 CAPN8 CAPZB CASZ1 CBX3 CCDC14 CCDC170 CCDC174 CCDC24 CCK CCN2 CCNG1 CCT3 CCT7 CD164 CD2AP CD47 CD52 CD55 CD58 CD74 CDC40 CDC5L CDCA8 CDHR2 CDK11A CDK11B CDK14 CDKN1A CDV3 CEBPZ CENPF CENPK CENPQ CENPU CENPW CEP15 CETN3 CFAP126 CFAP221 CFTR CHCHD2 CHCHD5 CHMP2B CHMP3 CHN2 CIP2A CIRSR CKAP2L CKS1B CLCC1 CLDN1 CLDN12 CLDN3 CLDN4 CLINT1 CLN8 CLSPN CLSTN1 CLTB CMPK1 CMSS1 CMTM6 CMTM7 CMTM8 CNBP CNN3 CNOT6 COL7A1 COPS9 COX17 COX20 COX7A2 COX7C CPVL CRABP2 CRACDL CRIM1 CRYBG3 CSRP1 CTNNBIP1 CTSB CTSE CTTNBP2NL CWC22 CWC27 CXCL1 CXCL10 CXCL14 CXCL2 CXCL5 CXCL6 CXCR4 CXXC5 CYP3A5 CYSTM1 DAP DBI DCBLD2 DDAH2 DDC DDX1 DDX18 DDX3X DDX46 DDX60 DDX60L DEFB1 DEK DENND1B DFFA DGKQ DGUOK DHCR24 DHFR DHRS3 DHRS9 DHX29 DHX36 DIAPH1 DNAJB6 DNAJB9 DNAJC10 DNAJC2 DNAJC8 DNPH1 DNTTIP2 DOK7 DPP4 DPY19L1 DST DTYMK DUSP1 DUSP2 DYNC1I2 DYNLT1 DYNLT2B EBNA1BP2 EBP ECE1 ECI2 EEF1A1 EFHD2 EFNA1 EFNA5 EGR1 EHBP1 EIF3I EIF4A2 EIF4E EIF4E2 EIF4G1 EIF4G3 EIF5B EMC3 ENO1 EPB41L4A EPCAM EPHA2 EPHA4 EPHB2 EPHB4 EPHB6 EPRS1 ERAP2 ERGIC1 ERLEC1 EVA1A EZH2 EZR F12 F2RL1 F5 FAF2 FAIM FAM135A FAM162A FAM3C FAM3D FAM50B FANCB FANCD2 FARSB FAT1 FBXO2 FBXO9 FCER1G FDPS FIGNL1 FLNA FLNB FOXP1 FRG1 FRMD4B FSAF1 FSTL1 FXR1 G0S2 GABRE GABRP GADD45A GALE GALNT14 GALNT5 GCC2 GGCT GJA1 GLO1 GLRX2 GLUL GMNN GNB1 GNG4 GNG5 GNL3 GNLY GOLGA4 GOLGB1 GOPC GPATCH11 GPATCH4 GPBP1 GPC1 GPX1 GPX8 GRAMD1C GRPEL1 GSPT2 GSTM3 GTF2H5 GTF3C6 GUK1 GULP1 GZMA H1-2 H1-3 H2AC6 H2AZ1 H2AZ2 H2BC12 H2BC5 H3-3A H4C3 HDAC2 HDAC4 HDDC2 HES1 HES4 HHLA2 HIGD2A HILPDA HINT1 HIPK2 HK2 HLA-A HLA-B HLA-C HLA-DQB1 HLA-DRA HLA-DRB5 HLA-E HLA-F HLA-G HLTF HMGA1 HMGB2 HMGCS1 HMGN2 HMGN3 HNRNPA3 HNRNPU HP1BP3 HPGD HS6ST1 HSD17B11 HSP90AB1 HSPA1A HSPA1B HSPA4L HSPA6 HSPB1 HSPE1 HYCC2 ID2 IFI6 IFRD1 IFT25 IGBP1 IGFBP1 IGFBP2 IGFBP3 IGFBP7 IK IL1B IL1R2 IL1RN IL2RG IL6R INHBB IQGAP2 IQGAP3 ISG15 ITGA1 ITGA6 ITGAV ITGB5 ITM2A ITM2C JCHAIN JUN KAZN KBTBD11 KDELR2 KDM5B KIF2A KIF2C KLHDC9 KLHL23 KRCC1 KRTCAP3 L1CAM LAMA4 LAMB3 LAMC2 LAMTOR2 LAMTOR5 LAPTM4A LARP1B LARP7 LARS1 LAT2 LBH LBR LCK LDOC1 LIMCH1 LIMS1 LMBRD1 LMO4 LONRF2 LPCAT1 LPGAT1 LRIF1 LRP11 LRRFIP1 LSG1 LSM3 LSM5 LST1 LTAP1 LTB LUZP1 LY75 LYAR LYPD6B LYRM2 MACC1 MAD2L2 MAGI1 MAGOH MAP1B MAP7D1 MARCKS MARCKSL1 MAT2A MAT2B MBD4 MCL1 MCM3 MCM7 MCTP1 MDFI MED10 MEGF6 MET MFSD2A MGST2 MGST3 MICOS10 MIER1 MIGA1 MITF MKLN1 MLF1 MMEL1 MORF4L2 MORN2 MOSPD1 MOSPD2 MPC2 MPHOSPH10 MPP1 MRPL1 MRPL14 MRPL18 MRPL20 MRPL33 MRPS10 MRPS15 MRPS18A MRPS18C MRPS25 MRPS5 MRTO4 MSN MTMR11 MTPN MTREX MUC1 MUC20 MUCL3 MXD4 MYLK MZT2B NAGK NASP NBEAL1 NBPF14 NCAPG2 NCOA7 NDFIP1 NDUFA1 NDUFAF2 NDUFAF3 NDUFB2 NDUFB4 NDUFB5 NEDD9 NEK7 NENF NES NEURL1B NICOL1 NIT2 NMI NMUR2 NOC2L NOL7 NPM1 NPNT NPSR1 NPY1R NR4A2 NRDC NSA2 NT5C3A NT5DC2 NT5E NUB1 NUCKS1 NUCLEOLIN NUDC NUDCD3 NUF2 NUP210 NUP62CL NVL OCIAD2 OCLN ODC1 OGT ORC3 OST4 OXCT1 P4HA2 PABIR2 PABPC4 PADI1 PADI2 PAK2 PALLD PALMD PARK7 PARP1 PDCD10 PDCD2 PDCD6 PDIA5 PDK4 PDLIM4 PDLIM7 PDZK1IP1 PEA15 PEF1 PEG10 PER3 PFDN1 PFN2 PGD PGK1 PGM1 PHACTR4 PHGDH PHIP PIGR PIGX PIK3CB PITX1 PKDCC PKHD1 PKIB PKN2 PLA2G2A PLA2R1 PLAC8 PLAGL1 PLK2 PLOD2 PLS1 PLSCR4 PLXNB1 PNISR PNRC1 PODXL POLA1 POLD2 POLQ POLR1C POLR2J3 POLR3GL PON2 PON3 POP7 PORCN PPARG PPIA PPIE PPIG PPIH PPIL3 PPIL4 PPP1CB PPP1R10 PPP1R7 PPP2R2C PPP4R2 PRDX1 PRELID1 PRKAA2 PRKACB PRKX PROM1 PRPF38B PRRC2C PRSS1 PRXL2B PSD3 PSMA5 PSMB1 PSMB2 PSMB4 PSMB8 PSMB9 PSMC2 PSMD1 PSMD14 PSMD2 PSMD4 PTK7 PTMA PTP4A1 PTPN13 PTPRC PTPRF PTPRU PTRHD1 PTTG1 PUM1 QDPR QPCT QSOX1 RAB10 RAB1A RAB32 RAC1 RAD50 RAI14 RALA RALGPS2 RAMP1 RANBP17 RAP1GAP RAP2C RARRES1 RARRES2 RARS1 RBBP4 RBM27 RBM28 RBM41 RBM6 RBM8A RBMX RBP1 REG1B REG4 RETREG1 RFC1 RFC2 RGS1 RGS14 RHBDL2 RHOB RHOBTB3 RHOC RHOU RMND5A RNASET2 RNF128 RNF149 RNF168 RNF181 RNF220 RPA2 RPA3 RPF1 RPF2 RPL10 RPL10A RPL11 RPL14 RPL15 RPL22 RPL24 RPL32 RPL34 RPL36A RPL37 RPL37A RPL39 RPL5 RPL7L1 RPL9 RPS10 RPS14 RPS18 RPS27 RPS27A RPS3A RPS4X RPS8 RPSA RRM2 RRP15 RSRC1 RUVBL1 RWDD1 S100A11 S100A2 S100A4 S100A8 S100A9 S100P SASS6 SAT1 SCCPDH SCG2 SCGB3A1 SCNM1 SCOC SCP2 SDC1 SDC3 SDHB SEC13 SEC16B SEC61G SEC62 SEC63 SELENOP SELENOT SEMA6A SERBP1 SERINC1 SERINC2 SERP1 SERPINB1 SERPINB9 SERPINE2 SETD7 SF3B6 SFN SFT2D1 SGO1 SH3BGRL3 SH3GLB1 SHROOM3 SIKE1 SIPA1L2 SKIC3 SKIL SKP1 SLBP SLC12A2 SLC16A4 SLC1A4 SLC22A3 SLC25A36 SLC25A5 SLC25A6 SLC26A9 SLC29A1 SLC2A1 SLC30A1 SLC35A1 SLC39A14 SLC40A1 SLC44A4 SLC44A5 SLC45A3 SLC7A11 SLC9B2 SLMAP SMAP1 SMARCA5 SMC1A SMC4 SMC6 SNORC SNRNP27 SNRPE SNRPG SOD2 SORBS2 SOWAHC SOX4 SP100 SPATA18 SPATS2L SPC25 SPDL1 SPEN SPINK1 SPP1 SPR SPRR1A SRD5A3 SREK1 SREK1IP1 SRFBP1 SRI SRP9 SRRM1 SRSF10 SRSF11 SSB SSBP1 SSBP3 SSR3 SSR4 ST6GAL1 STAMBP STC2 STEAP1 STEAP2 STIL STK25 STMN1 STMP1 STT3B STYXL1 SUCLG1 SULT1C2 SUMO1 SYAP1 SYF2 SYNCRIP SYNE1 SYNJ2 SYPL1 SYTL4 TACC3 TACSTD2 TAF11 TAGLN2 TAP1 TARS1 TAX1BP1 TBCA TBCC TCEAL3 TCEAL4 TCEAL9 TCOF1 TENT5A TES TFPI2 TGFB2 TGFBR2 THBS2 THOC7 THRAP3 THUMPD2 THUMPD3 TIMP1 TINAGL1 TM4SF18 TM4SF4 TMA16 TMBIM1 TMCO1 TMED7 TMED9 TMEM106B TMEM14A TMEM176A TMEM176B TMEM243 TMEM248 TMEM33 TMEM45A TMEM87B TMSB10 TMSB4X TMUB1 TNFRSF10B TNFRSF10D TNFRSF18 TNFRSF21 TNNC1 TPBG TPD52L1 TPM3 TPR TRA2B TRAPPC3 TRERF1 TRIM54 TRIP6 TRMT10C TSLIG2 TSPAN1 TSPAN13 TSPAN33 TSPAN5 TTC1 TTC14 TTF2 TTLL7 TTYH3 TUBA4A TUBB TUBB2A TUBB2B TXNIP U2SURP UBD UBE2D2 UBE2D3 UBE2E3 UBE2K UBE2T UBR4 UBXN4 UFC1 UGP2 UGT2B7 UMPS UNC50 UPP1 UQCC2 UQCC5 UQCRH UQCRQ USP1 USP11 USP48 UTP11 UTRN VAMP5 VAMP8 VCAN VEGFA VGF VGLL1 VGLL4 VIL1 VNN1 VSIG1 VTCN1 WASF2 WDR43 WDR70 WLS WTAP WWTR1 XIAP XPC XPO5 XRCC2 XRCC4 XRCC5 YIPF3 YIPF4 YPEL5 YTHDC1 YTHDF2 YWHAG YWHAQ ZBTB18 ZC3H15 ZC3H8 ZC3HAV1 ZCCHC10 ZCCHC17 ZCCHC9 ZCWPW1 ZDHHC3 ZMAT2 ZMAT3 ZNF281 ZNF593 ZNF713 ZNHIT6 ZRANB2 ZYX
Column: 41420_2021_663_MOESM2_ESM.xlsx-Sheet3-Supplementary_Table_3_List_of_differentially_expressed_genes_over_the_pseudotime_between_two_different_brenches
Caption: PDAC patients. After carrying out the initial quality control assessment described previously (Supplementary Fig. **1**)  Supplementary Tables

Paper: PMC8566471
